Paper: PMC11349632 (part 2 of 4)
Gene lists read by software from the paper's tables and supplementary files (Rummagene). Names were converted to human gene symbols, whatever the organism studied; row order is not kept.

Column: Table1.xlsx-D390-Gene
Genes (1112): HGD SLC49A4 VSIG10 INTS10 LRRN1 AK5 ZNF880 SPP1 AMDHD1 ZFP14 E2F2 IL1RAP IFNLR1 PIAS2 CLEC1A VAMP5 DPH5 SLC8A1 RAB20 FAR1 ICA1L TMEM45B CCDC146 DCUN1D1 GTSF1 KIR2DS2 TCEA3 DHRSX BTNL3 PRH1-TAS2R14 KCTD3 HELB METTL8 ITPR3 RHOBTB3 SLC24A3 KIR3DL1 SERPINA1 NCK1 HECW2 FADS1 APOBEC3B WDR11 TBC1D9B YTHDF3 CENPU CA13 HLA-DPA1 ICAM4 CUX2 SEPTIN7 DAPK2 LPCAT2 HLA-DQB1 KPNA5 BLOC1S5 FGD6 PRR5L TFEC MYOF FEZ2 STARD4 PECAM1 LETM2 TMEM272 RAB36 CCDC88A MINAR1 PRKDC DNASE1 CHAF1A CTSL CBS ZNF718 SLC5A9 FAM124B SYNCRIP TTC16 LSM8 RIMKLB EEF1AKMT3 TPD52 H4C8 CPT1A NCR3LG1 ARMH1 N4BP2L1 RIOK3 B4GALNT3 ZNF10 SLC22A4 ERAP2 BATF3 HRH4 CASP5 TAGLN CD300LB KIF16B FCRL1 LEPR MACROD2 ALDH1A1 B3GNT7 CLEC1B CXCL8 ZFY G0S2 EGF ITGB2 SBK1 CD38 VNN1 TTC21B DIP2A RTKN2 GPNMB YAE1 VIL1 NAP1L2 RRM2 PTPN2 FCGR2B PADI4 EHD3 F11R FAM167A SLC9A7 CXCR6 DUSP4 TOR1AIP1 FBLN5 S1PR5 SECTM1 BACH1 SERPING1 CBR3 BLVRB RNASE2 UTY FAAH2 SPATS2L QTGAL CLK4 CRISP3 NAP1L3 RAB33A FCRLA SEPTIN10 CCR1 RPH3AL LGALSL SHOC1 NUAK1 H2AC7 ZNF469 HPGD CRYBB2 CLTCL1 SEC22B FKBP1B KLF1 MYO5C FHDC1 DDX17 IFI44L RNF130 CFAP58 ACSL6 CCDC191 H2AC8 SLC11A1 KLF5 KLRG1 TPST2 LAPTM4B MARVELD1 ZNF33B SHROOM1 GSTM4 EME2 MAD2L1 TRIM58 ARHGEF7 LINS1 DOCK5 PLEKHA5 ZNF75A ELAPOR2 H6PD COCH C12orf42 HIPK2 MRC2 PSRC1 HSP90B1 LYZ TRIM51 MARCO TNFRSF17 PABIR3 CENPK SAMD9L MGA MUC20 CHM ARRDC4 TMEM252 GFI1 ABCD2 GM2A BCL2L1 STX3 STON2 HIPK3 FKBP9 THUMPD3 CXCL5 PRXL2A LGALS12 PLSCR1 RGPD5 SLFN13 KCNJ15 TSHZ2 SPTLC1 RPL14 JMY H2BC5 LNPK GBP3 RILP AFF1 CD101 KCNMB1 EML4 STRBP TSPYL5 ADAM22 RYBP ZFP57 TMEM64 RABL3 BLVRA SAMD4A ESAM SYNGR1 RNF213 MS4A7 ZFP69 PGM5 CDKN2B EPHB1 FARP2 MCOLN2 MAP9 P2RX7 FBXL13 BMP8B TAFA2 LOC400499 RAD23A AVIL GMPR TNNT1 SLFN5 TRIM10 PLXNC1 PIK3R6 SUPT3H PLGLB1 OLIG2 NAV1 BEST1 MILR1 KIR2DL2 EIF4G3 GAB1 MYL4 PPP6R3 TRAF3IP3 ZNF202 ATP8A2 TMOD1 HMBOX1 IL1B KIF1B PERP EPSTI1 PCGF5 ADAMTSL4 FGF13 CD274 KNL1 MEGF6 LIAT1 TMEM156 ECRG4 PCLAF MMP8 KLRC3 BATF2 KREMEN1 TRIM6 PLEK2 PGGHG CHN1 TNFRSF13C ANXA3 GPRIN3 COMMD10 FAM174B ICOS KIT DRC2 ADM ARHGAP6 ANKRD22 TTC7B ATG7 PEX6 NCAPH2 P2RY12 ZNF514 LRRFIP2 IRAK3 GRB10 XRCC4 KLHL6 STAT1 MZB1 TOP2A CCDC125 SLC25A37 DDIT4 GLUL GPR84 GAA ARHGAP33 CNST SEC14L1 DOK4 STXBP5 DRC8 CHI3L2 ZNF585A CD47 SLC14A1 NFIX SFMBT1 H3C3 PLAGL2 KIF11 C10orf143 MRTFA CKS2 CCDC17 BARD1 ASGR1 CA1 MMP25 ASPRV1 PALM2AKAP2 IGLL5 PAWR AHSP NR1H3 VSIG1 C12orf75 SLC67A2 GCNT2 HLA-DQA1 MKRN1 DISP1 GYPB SIRAL2 LRRC8C IGFBP3 ASPH NMT2 TMEM176B FBXO6 APOL1 SLC29A1 ANKRD13A RPS6KA2 PDE4DIP ZDHHC21 ZBP1 GART RSAD2 ZNF396 MAPKAP1 COPB1 RMDN1 CAPRIN2 FKBP1A LAX1 ZNF496 CALD1 CEP55 SLC37A3 PRDM5 MAPK1 TMEM140 ZMYND11 OSBP2 BACE2 ERV3-1 SLC16A7 DKK3 MIX23 UBE2Q1 EFHD2 PLXDC2 XAF1 AKR1C3 ATP13A3 SIPA1L1 RXRA DCAF4 LRRC37A CDK6 DHRS9 METTL6 GSTT1 TLR7 KIF5C CDKL1 WDR41 RPS20 TNFRSF9 DACT1 CLEC12B ITGB5 PDCD5 LTBP2 PPP2R3A ITLN1 RNF144B CCL23 ACP6 AURKA TSLIG3A TREML2 TRIM13 POLR2J2 MORF4L2 GLOD5 UBXN2A XCL1 HBD CDC34 MBOAT2 TLR6 PHACTR1 RPS15A EMP1 UTRN EVI5 FGF9 ASF1B DNASE2 H1-3 SYNM UBE3B TGFA PALLD ITGA9 TMEM144 CENPW DOCK9 CEACAM1 NKIRAS1 ANKDD1A YWHAZ RMND5A SCN3A MUC8 SP1 ARHGEF12 RMI2 ABCG1 MRC1 RAP1GAP2 ACSL4 RALB BCL2 METTL21A LCN10 XPO7 IGK FECH KLF2 SLC39A8 MFAP3L H3-7 NOD2 PRPH2 ACVR1C NFXL1 FAM184A ERAP1 CAMTA1 CEACAM6 AMT BRAF RABEP1 GNAS BMPR1A LAMP3 BIVM FASLG TAP2 IL15 DPH1 CPA5 EEF1AKMT2 EXT1 HEXIM2 ZCCHC2 DAB2 CFLAR SLC1A4 ZNF429 RANBP9 GSTZ1 MPP7 FHIT TNS1 ASGR2 VCAN PARVB ADTRP S100B RGCC CNOT9 TUBB6 AVL9 SELENBP1 CAPZA1 DAAM2 ANKRD55 AGER PNOC PDPR NUDT16 ICAM1 PDK1 HINT3 TLR10 ZNF662 SEMA4C SRSF3 ABCC5 LIMK2 GZMB NBPF3 ZG16B BTG3 GOSR2 KLHDC8B KIR2DL1 VSTM1 RNF145 SSBP2 PTGDS AFDN RNASE4 P2RY1 NARF RPS23 ZNF709 IL6ST ACER3 CACNA1A STAB1 SNCA ODAD4 DNAJC13 CDCA7 MAP3K2 KLHDC10 GIMAP8 BEND7 ANG ANPEP CCDC71L CD22 CCRL2 MME PRSS23 RNASE1 AGPAT4 NAIP DNM3 AFAP1L2 RIGI PTPRJ GDPD5 PRRT3 FLT3 ZNF697 ITGB3 MRS2 PLPP5 TACSTD2 TYMS LRRN3 GNB4 TMEM107 MAF EIF5A GSTM3 LHFPL2 SHTN1 NEXMIF TTN SSPN ERLEC1 LOXL3 VPS9D1 CD59 SPAG16 TMCC2 H1-0 CELSR1 SELENOP INSC P2RY14 TJP2 FUS SLC26A8 SPECC1 PAM PLCL1 STK16 RBBP4 DYNC2LI1 CLEC7A NSUN7 LILRA4 SMCO4 SLAMF7 ZNF254 TDRP SCARB2 ZBTB16 INPP4B NAP1L5 EPPK1 BCL6 CNOT4 TGM3 TIGD1 ARG1 GPAM ANK1 SLC16A10 PDK4 CCNG2 TUBB2A SKIC3 ANXA2 PSMB2 PPM1K ENPP2 TRIM66 MXRA7 SPATA13 GRAMD1C TREML4 TNFRSF21 PARP9 FYRD1 SMARCB1 VPS35 CYBRD1 LCN2 SPRY1 DHODH GK3 HRK SYMPK GGH SLC35G1 YME1L1 SFRP2 USP51 PPP2R2B CFAP97 SLC35D2 BPGM KLHL14 NUDT4 ADAMTS17 RPGRIP1 ZWINT SPIB SPON1 PPP1R15A CAMK1D EMC1 OAS1 SMAGP ZDBF2 TMEM150C NKTR ACCS SCO2 RUMY1 DPEP3 GPR34 ADAMTS5 KCNH7 ADAT2 ZNF652 GATA1 MCTP2 ZNF366 KCTD15 AHI1 SCLT1 MS4A14 KLF12 SCAPER MLLT10 DGKG CFD TMEM176A CLCC1 SLC3A1 GLB1L UBA6 CENPV HLA-DRB1 ZNF682 ARSB KIAA1671 FBXO32 PCDH9 ZNF703 PTGS1 PTPRM RHEX ZNF107 CPEB4 LGALS2 PLEK IGF2BP2 TTC21A PBX1 LTBP1 MTUS1 CELSR3 TMPRSS3 APOL6 TTC9 MFHAS1 HLA-DRB4 TSHZ3 FCRL3 SESTD1 ALG10B ZEB2 CD68 ZNF846 CD177 TULP3 NUP155 LY6E NADK2 WEE1 PLD1 CENPQ SORT1 IKZF3 CHST7 SPTB TRAPPC13 ZSCAN30 NPAT BPI FCGR1A SIRPD CEP19 SLC4A1 PAK2 MSRB3 DUSP5 PKP4 RNASET2 RGMB ZNF502 ELAPOR1 NR2C1 SMDT1 HEY1 SLC35A2 LSMEM1 S1PR3 ACTA2 CCDC163 BCL2L11 MPHOSPH9 ABLIM3 CD72 PROS1 GPAT2 ANGEL2 DMXL2 CD40 POLH SLC22A16 TC2N NASP PLEKHA2 SH3TC1 SPRED1 PROM2 ARK2N SLAMF8 PLGLB2 MITF ISM1 TSPAN2 EIF3C ZNF532 MEST AIM2 LILRB4 SGPP2 COG1 PDZD8 FRRS1 CHPT1 SLC25A39 PSPH FMNL2 DDX3Y KLRF1 AMFR FRMD4A AFF3 GBP4 PSMF1 MAFF GUCY1A1 JDP2 MS4A4A IFI27 NKX3-1 ZNF224 NRG1 HBG2 TNIP1 COPZ2 PPAT CCDC50 ELAVL1 NUP160 PDGFD CA2 DOCK4 YEATS2 NTPCR HCAR3 CNPY3 MCTP1 TSPAN3 SYTL4 PRORP ITSN1 FLACC1 MYZAP LIPH PRKAR1B MIA2 COLGALT2 ADAM23 CCR7 HBG1 ZNF677 SMIM24 SLC15A2 CENPA GAS7 PDGFC MARK3 MRPL30 SKIL MARCHF8 UROS MTARC1 RNF182 OCLN IL15RA BLTP3B TMEM86B ASCC2 NEXN CPEB2 CELF2 CIMAP1B IGSF9B TPM2 CCDC136 CTIF NRCAM SDC4 KLRC4-KLRK1 MBTPS2 PARP14 CLN6 DNAAF11 SNRPN CCDC7 CEP63 SRGAP2 GK PPARGC1A TPST1 RPAIN CDADC1 AGTPBP1 CCAR1 CLTA DTYMK BIRC5 FAS MBP SLC46A2 KATNBL1 CARD8 CD151 CEBPE IL1R1 FANCG SCD RGPD1 GALNT2 KIR3DL2 HEMGN SYNE1 FCER1A PTGES UBR2 GNG2 ROBO1 CPED1 FNIP1 SELP KIAA0319 VPS13A SLPI ITIH4 S100P CUL4A PRMT2IP CCDC127 MAPKAPK5 NDUFAF4 TRIM37 METAP2 CHST15 KLHL3 FOLR2 FCRL5 NPIPB11 DNAH7 CD1A MBLAC2 LARGE1 FAM50B CLEC4C HNRNPM CEP128 JUP PI3 PNPT1 TRIM59 PTPRN2 RPH3A DAGLB ANKRD10 ZNF831 CPM RSKR TSC22D1 PRICKLE1 SLITRK4 KYNU SERPINB9 ENDOD1 OSBPL10 ALOX15 NRN1 B3GAT1 ZNF80 SIGLEC5 NR1D1 NT5C3B PDZK1IP1 DEMA1 SLC30A6 FGFR2 FSD1L ATP5F1E PAQR6 FZD2 IGF2BP3 TENM1 CTSB GBP5 DTX4 PIP4K2A IQCE TARP CEP89 ARMCX1 CMTM5 USP6NL IFRD1 MMP9 CD9 CD36 SOX6 PRRG4 SEMA3C GCNT1 ETV7 DLX4 DCLRE1B KRT1 PACRGL LILRA3 SMOX FRMD3 DRC12 TTC3 SELENOI CCDC32 CCDC91 EIF1AY USP9Y DDX60L IFT38 GUCY1B1 TDRD9 SHLD1 SIGLEC8 WARS1 DEFA4 TCF7L2 EMILIN2 RHBDF2 ITGA6 RALGAPA1 CYP1B1 SMAD5 AKAP19 CTNNAL1 FLNB METTL22 ST6GALNAC3 LCP2 IRF5 FAM3B C17orf100 FSTL1 CYP27A1 FAXDC2 SLAMF1 RAB13 SMPDL3A ADRB1 CLEC2B EPB41L3 TMEM185A SFXN2 RAB2A CACNA1E NCAM1 MYOM2 BEND2 SYTL2 ALPK1 GPR82 SLC6A8 GPR174 CSGALNACT1 IGF1R SYNC ITGB3BP PASK ABHD10 MAP7 PRF1 ZNF793 MED7 ZDHHC2 AP3M2 KDM5D LTA CETN3 ATP9A FBN2 RPS4Y1 SGMS2 CACNA2D3 EHBP1 BCAT1 TESMIN

Column: Table1.xlsx-D390-Cluster_representative
Genes (1029): PRDM5 IGSF9B FNIP1 MTUS1 TSPAN3 HIPK2 ZNF662 DDIT4 PPARGC1A SYNCRIP EPB41 ITPR3 ETV7 SPIB NAV1 EIF4G3 KCNMB1 PSMB2 NPIPB11 SYTL4 DRC12 TDRD9 CPEB2 CXCR6 XRCC4 CCRL2 VSIG1 FGD6 AFDN SMAD5 TAGLN KIF11 PGGHG SLC26A8 TSLIG3A SLAMF8 GLB1L PECAM1 TJP2 SMIM24 TPST2 PRXL2A SLC15A2 AVIL RAB36 FAM167A DEFA4 ALOX15 SPON1 IFRD1 ABCC5 FAR1 NUP155 SMPDL3A TLR10 LCN10 HPGD SFMBT1 ARSB BPI FHDC1 QTGAL RPAIN TTC9 AGER GAS7 FUS PPM1K STX3 FEZ2 BLVRB LTA MFAP3L VPS35 DMXL2 CLEC1A CPM FAAH2 BIVM ADRB1 NUDT16 ZWINT SPRED1 TCF7L2 IGF2BP3 KRT1 EHBP1 MARCHF8 CASP5 LAX1 SLITRK4 EGF FKBP1B HINT3 ARHGAP6 CD68 AURKA DCUN1D1 MSRB3 PDCD5 CALD1 CCDC50 ZNF682 CDK6 METAP2 TMEM252 RUMY1 CENPA SMARCB1 MBOAT2 SYNGR1 EIF1AY DISP1 UTY MME DAAM2 THUMPD3 ASPH FASLG SLC46A2 SCLT1 AMFR AGPAT4 ALG10B SLC3A1 SLC35G1 PRORP H2BC5 IQCE MEGF6 SMDT1 MRS2 TUBB2A KIR3DL2 C12orf42 YWHAZ TSC22D1 RIGI USP6NL RRM2 COLGALT2 SGMS2 AP3M2 CD47 FCRL1 H2AC7 LRRC37A PLXDC2 KLF1 IGLL5 UBA6 RNASE4 PLGLB1 CEP128 RNF145 TPM2 ARMH1 TMEM176B ICA1L TTC21B MIA2 AVL9 ZNF107 GART ERV3-1 STARD4 EMC1 G0S2 PLEKHA2 CA2 KIF16B MGA SLC22A16 TSHZ3 NCK1 FCRL5 ANKRD10 MINAR1 ZBTB16 TNIP1 CA13 GNAS GPAT2 CENPV GPR82 POLR2J2 BIRC5 EIF3C SOX6 DAB2 VPS13A CEP19 TMEM107 PPP1R15A RXRA ZNF224 STAB1 MRTFA TTC16 FCGR2B PCGF5 ALDH1A1 MYZAP EME2 ABLIM3 CEBPE FBXL13 PTPRJ RAB33A PLGLB2 CTSL ZNF75A ANK1 APOBEC3B RMDN1 NUP160 FKBP9 ZNF709 CENPW IL1R1 TMEM150C JDP2 SRSF3 SHLD1 MITF IL6ST FBXO32 KIT CCNG2 NCAM1 DUSP4 BLTP3B AK5 FRRS1 ENDOD1 EPPK1 NKIRAS1 HECW2 STRBP PTPRN2 P2RX7 PDE4DIP ST6GALNAC3 ECRG4 SYTL2 OLIG1 CXCL5 CHST15 TRIM10 MMP25 MS4A4A NADK2 ADTRP CEP63 TMPRSS3 SLAMF7 SLC16A10 SUPT3H SLC11A1 CCR1 SLC35D2 SCAPER SMAGP BACE2 CCDC125 ANXA2 SPAG16 CTIF ATP13A3 N4BP2L1 PGM5 GALNT2 TMEM176A DOCK9 UBE2Q1 CCAR1 MARVELD1 HNRNPM HGD LCP2 KLRC3 RNF130 SLC30A6 TCEA3 GOSR2 H2AC8 PRR5L EML4 TAFA2 GUCY1B1 UBXN2A NBPF3 CACNA1E MARK3 KPNA5 F11R PARVB GPR84 RTKN2 TSPAN2 CEP89 RAB20 BTG3 DACT1 CD22 HOPX PEX6 COPZ2 ZNF366 CARD8 STXBP5 H1-0 SLC67A2 ZNF514 RILP FBLN5 TMEM272 GRAMD1C GPAM B3GAT1 SESN3 CMTM5 LRG1 SIRPD IL15 SPRY1 RAD23A PSPH SH3TC1 KLHDC8B RMI2 PPP2R2B ARRDC4 CD38 CD40 ACSL4 CCDC7 RALB SSBP2 TBC1D9B CAPZA1 CYP1B1 FGF13 DKK3 TC2N ATP5F1E SLFN5 NCR3LG1 GCNT1 ROBO1 PRMT2IP FAXDC2 INPP4B DDX17 SH3GL3 ABCG1 MS4A7 CNST ZNF33B TMEM204 RAP1GAP2 INTS10 ZNF831 PDZD8 PHACTR1 IL1RAP MAP3K2 AFAP1L2 GYPB PRICKLE1 VNN1 KDM5D SP1 FOLR2 GPR174 METTL21A RANBP9 FMNL2 IFI27 ARG1 BARD1 KLHDC10 TNFRSF21 PLCL1 AMT ZNF202 YAE1 TGFA WEE1 PRSS23 DYNC2LI1 TRIM6 EMP1 MAPK1 TSHZ2 C12orf75 BACH1 ZNF677 H6PD RPGRIP1 GLUL MAP9 CHAF1A SKIC3 SCO2 LARGE1 ABHD10 FLACC1 MACROD2 GNB4 HELB PDGFD PRPH2 CPED1 LNPK DNASE2 IGK CFAP58 H3-7 GATA1 ATG7 SYNM TNFRSF9 ADAM22 MORF4L2 CCL23 ZNF532 FGFBP2 SIPA1L1 CELF2 TREML4 MZB1 PCLAF ZNF846 NUAK1 CNPY3 ADAT2 DCLRE1B JUP NAIP SEPTIN7 FECH LEPR FGFR2 TMEM86B SLC14A1 CBR3 MPHOSPH9 ZNF880 PSMF1 ARMCX1 CTTN TOR1AIP1 FCRL3 ZNF80 RPS15A ARHGAP33 GRB10 ZNF703 COG1 CDKL1 CKS2 SBK1 CLK4 SEPTIN10 DLX4 OCLN TUBB6 RPS23 HIPK3 SIGLEC5 MAPKAP1 NAP1L3 CD72 BCAT1 MCOLN2 KLHL3 YEATS2 CAMK1D FAM50B PERP BMP8B SCARB2 CETN3 TLR6 UBE3B ATP9A DNAH7 MCTP1 NSUN7 ZFP69 RPH3A B4GALNT3 NKX3-1 PRKAR1B KCTD3 MXRA7 DEMA1 TRIM37 MARCO ITGA6 HLA-DQB1 EMILIN2 P2RY1 SLC49A4 S1PR3 HLA-DRB4 GAB1 PAQR6 TGM3 AHI1 MLLT10 PLAGL2 MUC8 SRGAP2 CACNA2D3 ITGB5 SLC1A4 PDGFC LSM8 SMOX KCTD15 ITIH4 ESAM WDR41 TNFRSF13C SLC16A7 SLC25A37 GSTM4 CCDC91 LILRA3 CENPU SHOC1 CCDC146 NRN1 ITGB3 EHD3 KLF2 DNASE1 PAK2 ORM1 HEMGN HSP90B1 TYMS ACER3 PRRT3 PAWR CUL4A CCR7 GMPR GIMAP8 DAGLB PSRC1 SLC5A9 ZFP14 C10orf143 OLIG2 ARK2N CDCA7 GLOD5 TMEM185A VIL1 GFI1 CYBRD1 RMND5A AKAP19 BEST1 MFHAS1 RHOBTB3 FLT3 LILRA4 GPR34 PLPP5 PLEKHA5 ANPEP HEY1 AGTPBP1 B3GNT7 GGH CCDC17 ADGRG1 LOXL3 PDK1 KLHL6 PDK4 ELAPOR1 SPTLC1 LOC400499 ADAMTS17 KATNBL1 CHST7 IGFBP3 TRIM66 ERAP2 DOCK5 MPP7 PTGDS SLAMF1 HBD ANKRD55 SEC22B SIGLEC8 DDX3Y FSTL1 SLC24A3 MUC20 IRAK3 TPD52 MYOM2 CA1 COCH PTPN2 ADAM23 CLEC7A FRMD4A LINS1 RGPD5 RNF144B AFF3 NRCAM CUX2 CRYBB2 LAPTM4B TMEM156 SYNE1 NKTR FLNB LRRN1 PALLD SCD CCDC71L KNL1 TDRP TSPYL5 LRRN3 ARHGEF12 PABIR3 METTL6 ITLN1 DPH1 CENPK ITSN1 DIP2A LRRFIP2 CNOT4 FKBP1A DRC2 ZNF793 H3C3 P2RY12 IKZF3 NEXN DPEP3 ENPP2 ANGEL2 PDZK1IP1 DPH5 TACSTD2 JMY TNNT1 ZFY IRF5 ZNF469 KLF12 SELP HMBOX1 SFRP2 MRPL30 ZNF502 ZNF585A TRIM51 ACCS MRC1 SERPINB9 PCDH9 SHROOM1 LRRC8C CCDC32 FHIT DHODH ZNF652 LGALS12 TNS1 CD9 SEMA3C TESMIN USP9Y CEACAM6 CBS EPB41L3 TOP2A CD1A MYO5C NR1H3 SLC6A8 BRAF RYBP PAM BATF2 UROS CACNA1A WDR11 ZNF697 HBG1 FZD2 NUDT4 DDX60L DOCK4 RPL14 PPP2R3A MTARC1 PPAT SKIL CPA5 ACP6 EFHD2 PRKDC CXCL8 TPST1 IFNLR1 RPS6KA2 RAB2A ISG15 TRIM58 SLC8A1 ACVR1C PIP4K2A PNPT1 H1-3 DHRSX OSBP2 LTBP1 CPEB4 INSC UBR2 MBP KIR2DL1 SCN3A SPATA13 HRH4 SELENOI CCDC136 BLOC1S5 ASF1B LCN2 SGPP2 RPS20 FAM3B ODAD4 CLCC1 ZDHHC21 ZMYND11 BAG1 GAA GUCY1A1 RGMB ZDBF2 TULP3 MMP8 VCAN RNASET2 EIF5A LYZ DNAJC13 TTC3 NAP1L5 MIX23 CLEC2B RGCC ANKRD13A ABCD2 ACSL6 KCNH7 TESC FBN2 COMMD10 ANG STON2 FYRD1 FAM174B SNRPN DNM3 TTC21A XPO7 SLC29A1 GNG2 TMEM144 CLTCL1 FSD1L CFAP97 CDADC1 TMEM45B MBTPS2 PPP6R3 LETM2 RBBP4 BTNL3 KIAA0319 IGF1R DCAF4 RGPD1 SEC14L1 CD300LB ZNF10 AP5B1 RNASE1 SPECC1 RHEX MRC2 PACRGL KIF5C CTSB STK16 MS4A14 NDUFAF4 ELAPOR2 PIAS2 ANKRD22 SLC9A7 KYNU OSBPL10 KIAA1671 MAPKAPK5 PIK3R6 FCRLA PLEK2 CAPRIN2 NPAT CPT1A PNOC DTX4 TRIM59 MMP9 SPTB NASP LIPH LSMEM1 GPR146 MEST BMPR1A ASGR2 AKR1C3 NFXL1 ERAP1 BLVRA GSTM3 ANKDD1A CNOT9 RSKR S100B ZFP57 GDPD5 TENM1 CD151 ICAM4 CLN6 MAF BCL2L11 CLEC4C FARP2 PALM2AKAP2 NR1D1 MILR1 SLC37A3 SDC4 CFD RALGAPA1 CHI3L2 ZEB2 HLA-DRB1 EEF1AKMT2 FAM184A LGALS2 IGF2BP2 ADAMTS5 FGF9 LILRB4 GPRIN3 DGKG CEACAM1 SEMA4C TMOD1 CFLAR GTSF1 TMEM64 CELSR3 GSTZ1 FCER1A BATF3 SELENOP PLXNC1 CCDC88A PLD1 SLPI BEND7 CENPQ RNF182 GPNMB SERPINA1 HRK BCL2 RABEP1 CCDC163 SIRAL2 RABL3 CYP27A1 HEXIM2 PDPR E2F2 NARF TRAF3IP3 NRG1 DNAAF11 CLEC12B PBX1 VSTM1 CDKN2B EXT1 MAP7 RNF213 EPHB1 ZNF254 NAP1L2 EVI5 H4C8 PTPRM ZSCAN30 SESTD1 CHN1 ZNF396 SLC4A1 ADAMTSL4 HLA-DQA1 BEND2 CAMTA1 TTN UTRN KLHL14 EEF1AKMT3 NEXMIF RSAD2 CLEC1B C17orf100 SFXN2 LGALSL IDO1 YTHDF3 ISM1 FANCG CRISP3 CELSR1 PTGES DTYMK KLF5 FADS1 PRH1-TAS2R14 BPGM MCTP2 SYNC VSIG10 GM2A ZG16B SSPN CSGALNACT1 SYMPK ATP8A2 CD36 ZNF718 DOK4 LIAT1 TRAPPC13 MED7 FAM124B ELAVL1 ZNF429 COPB1 DUSP5 SLC39A8 METTL8 TLR7 SLC35A2 HLA-DPA1 ITGB3BP PROS1 LY6E ARHGEF7 TNFRSF17 PKP4 TIGD1 LTBP2 CHPT1 IFT38 RPS4Y1 ZNF496 MBLAC2 CCDC127 CHM GCNT2 CEP55 AMDHD1 CTNNAL1 RAB13 NTPCR MAD2L1 RIMKLB USP51 ICOS RNASE2 GSTT1 CLTA METTL22 ITGA9 SPP1 TTC7B RPH3AL KIR3DL1 SLFN13 CD177 ERLEC1 ITGB2 PROM2 CCDC191 NT5C3B NMT2 POLH PAPOLA TRIM13 BCL6 NR2C1

Column: Table2.xlsx-Genes_Wilcoxon-BTM
Genes (1236): IL5RA CAPN3 NHSL2 OLIG2 TSLIG3A MITF ZDHHC11 LACC1 PALLD S100B RALB LAX1 AKR1C3 GPR160 CLEC4D SSBP1 IFIT2 MCEMP1 ASGR1 CACHD1 ELP5 PTGS1 PMP22 CEACAM3 MZB1 GTF2A2 COX7B BEND7 SECTM1 EPB41L3 SORT1 GBP5 ZNF793 TECPR2 DENND1A NR3C2 GZMB GCNT1 TMEM185A ACCS TESMIN BOC NUDT16 MPZL1 VSTM1 KIAA1671 FANCA BOD1L1 SAMD9L CD24 OSM RILP FNDC3B TNFAIP6 LHFPL2 JAK2 COX6C ALDH1A1 C1orf21 FLOT1 RIGI MBP ITGB5 B3GNT7 KRT23 MPZL2 ZNF792 KIAA0319 ABCF2 TPST2 CIMAP1B SERPINA1 GAL3ST4 TMEM272 DDX31 ERN1 RPS15A H1-3 SLC8A1 FAS TIGIT AMT MAP7 RNASET2 RPL14 SLC43A2 CDKN1C HMBOX1 SIGLEC5 LILRA4 ELOVL6 SLC37A3 GON7 PLGLB1 PABIR3 GRAMD1C CLC PTGDS RAD50 GFI1 SLC11A1 H2AC8 PHACTR1 ASPH EIF4G3 TMEM150C SOX4 FKBP1A AURKA NPAT NOD2 LMNA GNB4 ANXA3 DYNC2LI1 ZNF469 MARVELD1 CD22 EML4 MXRA7 S1PR5 LY6E MGAT4A ZNF514 CD69 ADAMTS5 ZNF26 FBXO6 PRKD2 DDX11 NADK F2RL1 CNTNAP2 SH2D1B TDRD9 ALPK1 OLIG1 SPON1 POMZP3 MICAL3 SHTN1 PTPRJ FOXH1 SCD5 SMAGP LRG1 DOCK5 CFLAR ACP6 LAMP3 PTPRK ZBTB16 ADAMTSL4 MMP8 RSL24D1 TGFBR3 DEFA1 BCL3 CMPK2 SERPING1 CD40LG RUMY1 GM2A OTUD7B TBXA2R FREM3 C17orf100 RABL3 TOR1AIP1 FASLG CLEC5A LIMK2 TTC16 H2BC5 SPARC DPP4 LPGAT1 CPA3 MUC8 PTGDR CEP128 ZBTB25 ETV6 MBOAT2 TET2 PTTG1 TRIM66 RAB36 TMEM140 CD9 PDGFC ZSWIM7 RNF24 SLC12A7 KIR2DL2 PRDM5 FAAH2 FKBP9 LYRM4 GIMAP8 BEX2 MAP3K2 MYLK KLRF1 TLR6 C12orf75 EPPK1 TSPAN16 PPP1R3B TPD52 RNF138 SPP1 KIF1B PGLYRP1 KLHDC7B FLNB HIP1 GTF2IRD2 TNFRSF17 GNG11 SRPRB MEST LSM8 NFXL1 KIR3DL1 EPSTI1 KLHDC4 OAS1 BACH1 ADAMTS17 ZNF880 SLC3A1 MPHOSPH9 NRGN HLA-DPA1 MAD2L1 SYNJ2 IGSF9B PCGF5 GBP3 ZFP82 F11R EVL CD177 P2RX5 TMEM176B PRR5L G0S2 XCL1 TMEM273 DNAAF11 GOSR2 SLC25A37 ICA1L SMAD5 SLAMF1 MBLAC2 XAF1 EHD3 MRPS30 FGFBP2 KLHL6 COMMD6 SIRPD HNMT MYO7B PSRC1 YTHDF3 AGPAT4 ZCCHC2 SGMS2 SSPN PROS1 PLPP5 PDPR AP3M2 VAMP4 PML ABCD2 PTGS2 CA4 FEZ2 ERAP1 LILRB4 ZNF678 NEXN SLC1A4 SRSF6 JCHAIN SEMA4C NAP1L2 THNSL1 DOK4 KLF8 KIF5C SLC22A4 EPHX2 ASGR2 PLEK LAP3 AK5 CD274 IL1B FAM153A TPM2 CCR3 CACNA1A RHOBTB3 POLR2K HIPK2 DUSP5 NRCAM FOSL2 ETNK1 SH3RF3 PHLDA1 TMEM88 ADAM22 FGD6 SLC30A6 SCOC APOL1 CCDC127 WARS2 DPEP3 SCARB2 ZNF254 RNF145 SLC29A1 C4orf33 BCAT1 PLA2G7 SLC46A2 PLEKHA5 ARG1 MYOM2 GSTM1 KLHDC10 H6PD FCER1A RGPD5 ABCC5 LIN7A CCL28 SLIRP PERP LMTK2 GSTM2 ABCG1 PMAIP1 IL1R1 NFYB B4GALNT3 DTYMK THBS1 CEP19 SFXN2 NR1D1 KIR2DS2 KLRC3 NKIRAS1 ADM GPR82 LOC400499 MAD1L1 SIPA1L2 JAM3 TLE3 PAM FCAR PRR4 COCH HLA-DOB SLC26A8 TLR10 RPL31 BEST1 BIVM CCR7 PLXDC1 RDH13 FRRS1 EPHA4 TMEM204 DPH5 SPATA13 TRIM6 TTC5 RPAIN HNRNPU FZD2 ALPL MEGF6 NEFL JUP GBP1 OSBPL5 SERPINF1 HPGD PKIG ADRB1 LRRC4 TLR7 LY96 CARMIL1 DIP2A ANK3 P2RY12 AHI1 SLAMF7 ZBP1 MMP9 AHSP EIF1AX NAV1 COBLL1 ADAM23 FBXO32 SPIB SCML1 GPR84 UBR2 CKS2 CYP27A1 IFI27 PPARGC1A C3AR1 ISG15 PLEKHG3 TLR5 CD160 CLEC4C UBE3D MS4A1 TJP2 FPR2 POLR2J2 CFAP58 GAS7 FCGBP APOBEC3B SIPA1L1 BTNL8 PTCH1 KCNH7 FCGR1A ANXA2 C4BPA LETM2 RUNX2 SULF2 TOP2A ZNF285 ACSL6 BATF2 TMEM107 GPAT2 GPNMB BCL6 PSMB2 JMY KDM5D SPAG16 CAMP IFI44 KCTD15 ARL17A USP6NL RNASE1 DTX4 INKA2 GK3 SRGAP2 FMNL3 CXCL10 PRSS33 MCOLN2 LIPA B3GAT1 CPD PELI3 RPS4Y1 COMMD8 PTPRM RAB33A RIMKLB CARD8 MARCHF9 WEE1 ITPRID2 MS4A14 CD96 SPRED1 KIR3DL3 RPS6KA2 BCR CTSB GZMH SPON2 FMNL2 DGAT2 CXCR6 COLGALT2 CEACAM21 LRRN3 ITPR3 APBA2 DHRS13 NAIP RPS16 CEP78 UROS ENOSF1 YME1L1 CCDC136 STX3 STAB1 VPS9D1 WSB1 PARP15 SLC22A16 FAM50B BPGM SELP ARPIN KLF2 KDM4B SEPTIN8 SHOX2 TAP2 PDLIM7 H4C8 CLEC2D DEFA4 KIR2DL5A RMI2 RTP4 PPP2R2B UQCC1 KCNN4 YAE1 SHOC1 XKR6 KMO CHML ADHFE1 TDRP TAFA1 ENPP5 IFI44L DMXL2 CDA LCP2 LPCAT2 TNIP1 GNLY ELAPOR2 PDE9A DDIAS SLC9A7 DDI2 EFHD2 MCUR1 LEF1 BASP1 LZTFL1 YWHAZ USP53 CDC42EP2 PLEKHB1 GUCY1B1 TICAM2 RGL1 CHPT1 RXRA DES RPGRIP1 HECW2 CPM RHBDF2 ZFP36L1 TCEA3 SNX16 IGLL5 SMCO4 LRRC37A2 SLC16A10 CR1 PMEPA1 RPL15 TRPM6 CD38 CAMK1D CLEC1B SIGLEC1 KPNA5 CCDC191 VILL ZNF396 AMIGO1 SLC35D2 THBD RHEX FGFR1OP2 IL1RN ETV5 SAMD4A PACRGL ANPEP PNOC ACBD6 ABCB4 OVGP1 PARP9 ZFP69 ZNF80 NR6A1 EHBP1 CELSR1 PARP14 PLXNC1 CPEB2 DIP2C STXBP5 LGR6 TMEM252 KLRG1 GCNT2 GLUL TYMS QKI METTL6 NAA30 GYPB NELL2 ATXN1 SEC14L1 TBC1D9B FCRLA SLC49A4 ZNF662 SOCS3 NME7 GATA3 EEF1AKMT2 RAB30 CHST15 NSUN7 SESTD1 ACSL4 RNF182 FHIT SKIL NSG1 SHKBP1 FBLN7 CXADR IFI35 GATA2 ARK2N DGKG RPH3A CYP1B1 TCL1A ERAP2 ACTA2 S100P AK1 FAR1 H2AC7 TMEM121B TFR2 B4GALT5 PRPH2 IGK ABCC3 CXCL8 ANKRD22 EIF5A TMEM45B CCR1 VCAN CLCN4 PCLAF KLRC1 ZSCAN12 FYRD1 LPAR1 RNASE4 FKBP5 SLC35A2 IKZF3 ORM1 GPLD1 GBP4 LCN10 CFL2 MS4A3 PLSCR1 H3-7 PANX2 FAR2 PATJ CENPU RAB27B IL1RAP SLC26A11 HP OASL KLHDC1 FGFR2 BCL2L11 BLVRA C12orf42 GYPE CD8B CENPW ZNF496 TAGAP RGCC FBLN5 BARD1 SP1 F5 VAMP5 NCAM1 NQO2 SPRY1 IPO11 PKIA EPHB1 MARCO MXD1 CACNA2D3 DNAJC13 IFI6 DSC2 GCM1 HERC5 MRPL21 CENPV RNF130 PDE4DIP HLA-DQA1 TMTC1 PRF1 TSHZ2 SPINT1 ZEB2 CEACAM1 RBBP4 ATP9A CD101 SGPP2 FBN2 FAM161A ANG TC2N HK3 FBXL13 CUX2 ZNF540 TKTL1 TMEM144 PTPRS UBA6 ABHD10 TRIM51 CLEC2B HBD PHTF1 VSIG1 HINT3 TNFRSF21 ENPP2 RAD54B SUSD4 SCD ICOS CD68 ANKRD44 MAN1A1 TRAF3IP3 IGF2BP3 AFDN LAPTM4B FCRL5 GNG2 EAF2 IP6K2 BMPR1A ST8SIA4 TMTC3 IL18RAP WARS1 PYHIN1 BATF3 HAUS6 SMARCB1 SLITRK4 TTC9 ARSB STAT1 OAS2 DCAF4L1 NETO2 CLTA KREMEN1 IFIT1 SLC45A3 NLRP2 FAM241A UCKL1 SIGLEC8 KLHL3 CDH2 ARHGAP33 IRF7 KLF12 GGH TPPP3 SLAMF8 PLGLB2 TRIM69 SSR3 CNPY3 KAZN TFG THEMIS MYOF ACER3 NEK3 CTTN FCGR2A IRF5 SLFN13 SPIDR ZNF438 ABHD2 FHDC1 RTKN2 SNX19 GADD45B ATF6 GZMA SCLT1 MS4A4A UTRN NIBAN3 GSTM3 IRAG1 H3C3 AARS2 NBPF3 ABCA1 WDFY3 APBB2 ZNF117 STARD4 SRD5A3 TBX21 SYTL2 CA5B FRMD3 MAP9 NT5E CATSPER2 P2RY14 EMILIN2 KLHL14 RNF213 KCNJ15 MS4A7 TREML2 FOXP1 STEAP4 USP51 ZNF697 CABIN1 FOLR2 MX1 KLHDC8B ELAPOR1 MCTP1 SSBP2 WDR41 PLA2G4A CRYBB2 SIGLEC9 FANCG MYO5C HPSE CLN6 RNF144B PADI4 ISM1 CCRL2 CTSL ICAM1 CCAR1 MOSMO ADGRG1 CRYZ PRICKLE1 MTHFSD KYNU PHLDB2 NASP VNN1 KCNMB1 ALOX5 DENND3 PDZD4 DOCK4 PRSS23 FRG1 NTPCR IGH LRRK1 RGMB ITGA9 PPM1K TULP3 ITGA6 CENPK CCDC7 LGALS8 TGM3 HABP4 CACNA1I NCR3LG1 DNAJC15 ADAT2 PLD1 CBS INSC AOC3 CYP4F2 GPR34 SULT1B1 ARHGEF12 IFNLR1 DR1 ADGRG3 HCAR3 TMPRSS3 GEMIN6 MFHAS1 TENM1 GALNT14 CHST7 CCNL1 INPP4B SNRPN SYNE1 ZNF557 CCDC146 BMX SLC25A17 LILRA5 CAMTA1 SCO2 FNBP1L SRI DRC2 ARHGEF40 HDC PRRG4 HLA-DRB1 DDX60L IL15RA SESN3 CD79B BACE2 SYNCRIP LNPK ARHGAP15 P2RX7 TP53INP2 SBK1 VSIG10 KIT CENPQ MRPL13 PSMG4 MTARC1 ICAM4 PRRT3 ZNF585A PPAT SRSF1 EBF1 PASK ANKRD13A EPHB4 LOXL3 CCDC17 PDCD5 NCAPH2 TMEM176A SELENOI LGALS2 AIM2 SPATS2L PPP1R15A LEPR HNRNPLL CACNA1E NEDD4L SUPT3H CLN8 LRRC37A NR1D2 CHI3L1 PLEKHG1 TCF7L2 HYCC2 CLMN MLC1 GAA UBXN2A PTGDR2 RBM14 KIR2DS5 KLF5 HIPK3 PAK2 TSPAN2 MSRB2 CLEC7A TSEN2 KLF7 MUC20 SLPI ASAH1 OFD1 PDK1 CA2 TGFA BMP8B CSGALNACT1 LYZ HLX FCRL3 SIGLEC10 ZNF709 IL6ST ADTRP CD79A NR1H3 ADGRE2 METTL8 BEX5 MILR1 ZFP57 CASP5 SELENOP DDIT4 ANKEF1 COXFA4L3 ZNF107 PLCL1 YEATS2 BANK1 DRC8 RPS20 ANKRD20A1 OSBPL10 PDZD8 MAN1C1 CDCA7 DEMA1 ASPRV1 ECRG4 PLAGL2 FFAR2 DHRSX IDO1 NLRP7 PNPT1 EPAS1 NOG MMP25 CD36 CBX5 DOCK9 ROPN1L RPH3AL AFF1 ERV3-1 AVIL PTPRN2 AFAP1L2 IFIT5 CDKN2B GUCY1A1 SYNGR1 FCGR2B CD59 SCAPER LGALSL RRM2 SLC67A2 SNRPA1 LRRN1 NECAB2 GAB1 RCAN3 TBC1D22B DHRS9 PER3 SFMBT1 ETV7 RGS1 TSHZ3 CES1 CBR3 RAB13 TLR4 MYO6 NDUFAF4 B3GLCT ANKRD55 CLEC1A QTGAL KIF11 GMFB CLTCL1 GK TFEC APOL6 CCDC163 CLDN23 FAM174B P2RX1 KANK2 ZNF703 HDAC8 RMDN1 HEY1 CALHM6 PI3 CTSW MAPK14 PDGFD MAFF DNASE1 VASH1 IFIT3 PRXL2A BCAS4 CLEC12A MME SCAI SMDT1 CETN3 ASF1B SLC6A16 PACSIN2 PLXDC2 CPEB4 CA1 TTC3 HMG20B HDAC9 TAMM41 TNFRSF13C TCEA1 SNX22 KLRC4-KLRK1 EEF1AKMT3 SLC15A2 EGLN1 ALOX15 ZFHX3 DNAH3 ARMH1 ORMDL1 TARP TLN1 DAPK2 FOLR3 KIR3DL2 KIR2DL1 MRTFA N4BP2L1 HOPX CCDC71L BCL2 ZNF10 SLFN12 IRAK3 PRMT2IP ATXN7L1 RPS27L VPREB3 SMPDL3A PECAM1 ZNF652 RSAD2 ZNF831 LILRA3 HLA-DRB4 FGF13 PPFIA4 RAB20 KLRD1 XRCC4 DLG5 PPBP F13A1 CCDC50 TNIK CCDC149 DDX60 NRN1 SEC22A GPAM ATP8A2 HRH4 HELB SERPINB9 GSTM4 ZMYND11 RPS23 ZNF467 MTMR2 IL18R1 S1PR3 AP5B1 IL15 HLA-DQB1 WDR11 CD40 AFF3 RPRD1A

Column: Table11.xlsx-BTM_Genes_Li_et_al-Column3
Genes (242): CDKN2B ALDH1A3 ANP32E CCL1 ATIC PRRG4 ALAD CSF3R CTNNA1 LILRB3 ALPK2 ACIN1 ARHGDIA ALOX5 ARL4C ANXA3 CD247 ARHGAP11A ACMSD CCDC181 BAGE CCT2 ABCA13 ACAT1 BIRC2 AKAP11 ANKRD44 AKT1 ARHGAP29 APLP2 ASIC1 HOXA11 CARD11 CD3D ASIC5 HOXA10 BLNK MBNL2 AGXT2 ARRB1 BCL6 ELP4 CD24 BCL2 ALOX12 ACAP2 AGL C1orf21 AR ITGA4 CAMK4 ADAM12 CSF2 AEBP1 BCL3 ANAPC10 CDX1 AHSP ASF1B AIM2 SPDL1 CEBPA BMP4 JAML CD1D ACSL1 ADCY1 ANKH C5AR1 APRT ATP8B2 ATP8B4 CD83 CCL2 AMOTL2 ANXA1 BEX1 ALDH16A1 SIRPG TLE5 ARAP3 ADNP ATP5MG ACHE ARAP1 BUB1 AFF2 C3AR1 NUP37 ATP5F1C MAL BCL11B ADAM8 ACSL4 BIVM CEP120 C1QA ARMC9 ADARB1 ARFIP1 BMI1 AVL9 CDH1 ATP5PD C1R PARPBP EGF CBFA2T3 MISP ANLN CAV1 RBFOX1 SKIDA1 A1CF ADAM9 AURKAIP1 ADAMTS1 GET3 ALPL AP1S2 ABCA8 KIR2DL1 CD3E ADSL AURKA CFP EXO1 ARHGAP15 BLM CCL5 CCNA2 SLX4IP ACSL5 DDX60 ARHGAP6 CALD1 ADCY9 C3 CD4 ATP11B ADAP2 CD28 CD27 APOBR ARID4A ARHGDIB ANPEP EEF1B2 CDKN1A APP BIRC3 CCNH APOBEC3A CAMK1 APBB1 CD68 FASLG BANK1 ABLIM1 CDC20 ATP5F1D BIN2 ASPA COL1A1 CCNC CRIM1 KCNH1 AURKB B3GNT5 BST2 ATG5 ATP7B BPGM FXYD2 SMIM24 CD2 CYP11B1 ADD3 ADRB2 BCAT1 ACBD3 BET1 ABLIM3 EDN1 ANTXR1 B3GNT3 TMEM51 ATF3 ACTL6A BMP2 ACTA2 SSPN COPS5 ABCB4 ACTG2 ASCL2 BSPRY ADAMTS20 CXCL10 CCNJL CYP1B1 CD180 LSM3 ABCB6 AIF1 AKAP12 BOK CAV2 ACAP1 ADM CPNE8 ANKRD34C AEBP2 ACTN1 KIR2DS4 CCR7 NUP107 ACADM ADAMTSL2 NDFIP2 ACP3 ADCYAP1 CD40LG ATP1B1 ATF1 DUSP1 ACVR1C CLDN2 BLK BRCA1 NCBP2 CDC6 ARID4B HRH4 AHCTF1 DEPP1 BIK BTK A2M CASP2 ABI3BP CLU

Column: Table11.xlsx-BTM_Genes_Li_et_al-Column4
Genes (273): COPS5 CALML4 C1S CUBN AQP1 CPNE8 CALM3 CDKN2B AKR1C3 ADCY8 BCL11A CCND2 ALPK2 CD5 CLPTM1 ANPEP BRD2 MTNAP1 CYP3A5 CD36 GOLM2 KCNG2 ACTG2 CALCA CD37 CDCA5 APOBEC3B DLL1 CCNE1 ANK1 CD1A CACNA1F ADAMTS12 AQP9 ELAVL3 ALG6 CAMK4 FSTL1 HLA-DMA ADAM28 JHY BDP1 CCL4 NUP107 EIF2S1 COL3A1 ARHGAP5 ARID4B CEBPB CCR2 ATP1B2 EGR1 CYP3A4 BCAP31 CCL18 CSGALNACT1 ATP7B CCR3 BMI1 CD244 BOK AXIN2 ARHGEF12 ASIC1 ATR ARMC1 FCGR2A CD3G ATIC LSM5 GADD45B CD53 COL1A1 C1QC HRH4 BTK ITGAX BCL2L1 CCL2 DOK3 CASP1 CDH1 BCL6 CEACAM5 CD74 BZW1 CCL19 HOXA4 ATP10D KIR2DL2 DEFA5 TLCD4 TMEM200A AP2M1 ITGAL CDC6 BCL2A1 CARD10 CENPK CLDN3 DPYSL2 AMER2 CRISP3 DMD CCL5 DOK2 CPEB3 CAPS2 AKT1 ARRB2 AIF1 BLVRB ARID4A CMPK2 COL1A2 ADGRL4 CDH5 BPI ALAD CHL1 BIRC5 C1D ATP5ME COL8A1 CCT3 CCL13 CD72 POLR2K ACSL1 CCN2 CALD1 CNN1 ARHGAP4 EEA1 ASPH HOXA3 CD83 ARFGEF2 SPDL1 CAPN1 GRIN2B CD68 ATF2 CLINT1 CD3E CXCL3 ACTN1 EPB41L3 C1GALT1C1 CNTNAP3B ACTR6 CXCL12 ASGR1 CDKN1A CREBBP CCR9 CSF3 ACSM2A RIGI ARAP1 APOBR CDH3 HOXA11 TMEM237 CCR5 CRABP2 ABCG2 B3GNT5 BRCA2 PARPBP ERBIN NUP133 GATA3 KIR2DS5 CD180 GUCA1C CD24 ATP5PF HERC5 IL3RA CA14 MCEMP1 AGXT2 CLRN3 ARSL TLE5 TACR3 ACTN4 GP1BA C3AR1 CCNB1 DEAF1 EIF2AK2 EEF1G BCL11B FPR1 CCN1 DTX3 CCNC BRCA1 ANKRD20A1 CCR7 GRINA CCT2 LILRB2 AMOTL2 CCL20 ASRGL1 GTF2H1 ATP5MG EHF CD48 AGL APLP1 CYP11B1 BGN CD96 ALDH2 CD7 COX5A ATF1 CASP8AP2 BAGE BLNK ARHGAP19 FOSL1 CRTAM GSN CD28 CD4 BUB3 MLH1 APCDD1 ARHGAP15 DCPH1 BNIP2 CAMK2D ALDH18A1 ADH7 ANGPTL2 BTLA CCDC80 CLEC2D CCR1 BEST1 BASP1 BANK1 BCL2 LRP2 NLGN1 ATP10B BIRC3 C1QB GALNT14 BST2 BCL3 C1QA AURKB DNMT1 ARHGAP6 PXYLP1 ANXA1 AEBP1 ACSBG1 FCER1G CIT NRAS HOXA10 CSF1R ASPM ATP11C CTSB FIRRM
